Source: Rummagene, which extracts columns of genes from supplementary tables. Genes are given as human symbols even where the study used another organism, and not in the table's order.

Genes (8): F9, ATP5PF, F7, F3, F2, F8, F5, F10
Column: 41598_2025_Article_18986.nxml-Table_1-Fractions

Paper: PMC12504437
